Paper: PMC11977793
Source: Rummagene, which extracts columns of genes from supplementary tables. Genes are given as human symbols even where the study used another organism, and not in the table's order.

Column: iovs-66-4-12.nxml-Table_2-Protein
Genes (7): CCL2 CD40LG IL6 IL7 KITLG LIF TNFSF10

Column: iovs-66-4-12_s001.pdf-0-Molecule
Genes (25): CD40LG CSF2 CSF3 CXCL13 CXCL8 FGF2 HGF IL10 IL13 IL15 IL16 IL17A IL18 IL1B IL2 IL20 IL21 IL3 IL4 IL5 IL6 IL7 IL9 TNFRSF8 TNFSF13B

Column: iovs-66-4-12_s001.pdf-1-IL22
Genes (14): CCL2 CCL7 CSF1 CXCL9 IL27 IL31 KITLG LIF MIF MMP1 TNFSF10 TNFSF12 TSLP VEGFA

Column: iovs-66-4-12_s001.pdf-2-Unnamed_0
Genes (21): CCL2 CCL7 CD40LG CSF2 CSF3 CXCL13 CXCL8 FGF3 HGF IL10 IL15 IL17A IL18 IL1B IL3 IL6 IL7 IL9 LIF MMP1 PECAM1

Column: iovs-66-4-12_s001.pdf-3-Unnamed_1
Genes (17): CCL2 CCL7 CSF2 CXCL13 FGF3 HGF IL10 IL15 IL18 IL1B IL6 IL7 IL9 KITLG LIF MMP1 PECAM1
